Paper: PMC11721999
Gene lists read by software from the paper's tables and supplementary files (Rummagene). Names were converted to human gene symbols, whatever the organism studied; row order is not kept.

Column: molecules-30-00196.nxml-Table_1-Gene_Name
Genes (10): ABCB1, EGFR, ESR1, HSP90AA1, MCL1, PPARA, PPARG, PRKACA, PTGS2, TNF
